Gene lists read by software from the paper's tables and supplementary files (Rummagene). Names were converted to human gene symbols, whatever the organism studied; row order is not kept.

Genes (7): AMMECR1, AURKA, CDH1, F13B, H1-4, PITPNB, SIRT1
Column: 11658_2025_747_MOESM1_ESM.docx-4-Abbreviation

Genes (842): A1CF, ABCG4, ABO, ACER2, ACRBP, ADAMTSL4, ADAP2, ADCY10, ADGRA3, ADGRF3, ADRA2B, AFAP1, AHSP, AJUBA, AKAP3, AKAP8, ALAS2, ALB, ALDOB, ALOX15, ALPK3, AMD1, AMDHD1, AMIGO2, AMMECR1, ANKK1, ANKRD13C, ANKRD24, ANKRD31, ANKRD34C, ANKRD35, ANKRD52, ANKRD65, AOC3, APLNR, APOBEC2, AQP7, ARC, AREG, AREL1, ARHGAP11A, ARHGAP19, ARHGAP30, ARHGEF15, ARHGEF37, ARHGEF7, ARRDC4, ARSJ, ASB5, ASPM, ASTL, ATF3, ATP1A4, ATP2B2, ATP2C2, AURKA, AVPI1, AZIN2, B3GALT9, BAG2, BATF2, BBC3, BBS12, BCL9L, BCOR, BEND3, BEST2, BFSP1, BHLHE40, BHMT, BICD1, BICDL1, BLZF1, BNIP2, BNIP5, BTF3L4, BTG2, BTK, BTLA, BUB1B, C11orf96, C12orf60, C19orf38, C19orf67, C19orf81, C1QTNF6, C1S, C1orf162, C1orf210, C20orf202, C20orf204, C4A, C5, C5orf47, C9orf50, CABP4, CACNA1E, CACNA1F, CACUL1, CAGE1, CALR3, CAPN3, CARD10, CASP14, CASP2, CASS4, CATSPERG, CCDC116, CCDC154, CCDC17, CCDC180, CCDC200, CCDC38, CCN2, CCNA2, CCND1, CCNF, CCNG2, CD200R1, CD22, CD38, CD5, CD6, CDC20B, CDC25A, CDC27, CDC73, CDCA4, CDCA8, CDH1, CDH23, CDK1, CDK12, CDK13, CDKL3, CDNF, CEACAM16, CELF3, CELSR3, CENPA, CFAP141, CFAP263, CFAP43, CFAP70, CFAP97D1, CGA, CHCT1, CHD5, CHD7, CHDH, CHGB, CHIC1, CHMP1B, CHRM5, CHST3, CIITA, CILP2, CIMAP2, CITED2, CLCN1, CLCN5, CLDN19, CMTM2, CNDP1, CNR2, CNTFR, COA7, COL20A1, COX6B2, COX8C, CPLX4, CPT1C, CRB1, CREBRF, CREM, CSKMT, CSRNP1, CTDSPL2, CX3CR1, CXCL11, CXCL8, CYP1B1, CYS1, DAO, DAPK1, DCLK3, DCP2, DDAH1, DDHD1, DDIT3, DDN, DDX25, DDX4, DENND1B, DEPDC1, DICER1, DIPK1B, DLGAP1, DLL4, DLX1, DLX2, DMGDH, DNAH10, DNAH12, DNAH6, DNAI4, DNAJB1, DNAJB9, DNHD1, DOK2, DORIP1, DQX1, DRC7, DTL, DUOX2, DUOXA1, DUSP1, DUSP10, DUSP2, DUSP5, E2F2, EGR1, EGR2, EGR3, EGR4, ELAPOR1, ELF3, ELOA, ENKUR, EPHA8, EPPK1, ERICH3, ERICH5, ERMAP, ERN1, ERVW-1, ETNK1, EVPLL, EXD1, EXO1, EXOG, EXT1, F13B, F8, FAAH, FAM117A, FAM13B, FAM153A, FAM177B, FAM194C, FAM20A, FAM76A, FAT2, FBXO15, FBXO32, FBXO48, FBXW10, FCGBP, FCGR1A, FCRL6, FERMT3, FFAR1, FFAR3, FGD2, FGL1, FIGN, FILIP1, FLNC, FLT3, FMNL1, FOS, FOSB, FOSL1, G2E3, G3BP1, GADD45A, GADD45B, GAL3ST1, GALNT15, GALNT3, GATM, GCM1, GCNA, GDA, GDF15, GDF5, GEM, GFRA1, GGT1, GIMAP8, GINS1, GJC1, GLCCI1, GNAL, GNLY, GOLGA6D, GOLGA7B, GPAT2, GPR179, GPR4, GPR50, GPR61, GPRC5D, GRIK5, GRK7, GRM2, GSDMB, GSTO2, GXYLT1, H1-3, H1-4, H2AC11, H2AC13, H2AC6, H2BC18, H2BC5, H2BC8, H3C10, H3C14, H3C4, H4C14, H4C15, HAL, HBP1, HCLS1, HEMGN, HEMK1, HEPACAM, HEPACAM2, HEPN1, HERPUD1, HESX1, HHATL, HJURP, HMGA2, HMGXB3, HOXA3, HOXB4, HRH4, HSD17B7, HYAL1, IDI1, IGF2BP1, IGFL4, IKZF1, IL11, IL13, IL17B, IL17F, IL21R, IL2RB, IL5, IL5RA, INHBA, INHBC, INHBE, INSIG1, INTS6, IQCN, IRAK3, IRF2BP2, IRF2BPL, IRGC, ITGA2B, ITGAM, ITPRIP, ITPRIPL1, JUN, JUNB, KANK1, KATNAL2, KCNAB3, KCNB1, KCNJ9, KCNN3, KCTD16, KCTD21, KIAA1586, KIF14, KIF18B, KIF23, KIF27, KIF3B, KL, KLHDC1, KLHDC10, KLHL20, KLHL24, KLHL32, KLHL35, KLHL42, KLHL8, KLHL9, KLLN, KLRD1, KNCN, KRABD2, KRCC1, KRTAP2-3, L3MBTL1, LAG3, LCLAT1, LCN10, LCP1, LDB3, LDLR, LEAP2, LEFTY1, LGR5, LGSN, LHX3, LIF, LIMD1, LIX1, LMNB1, LMOD1, LOC102724428, LOC124904411, LOC400499, LPAR5, LPAR6, LPIN1, LRATD2, LRP2BP, LRRC37A3, LRRC66, LRRC8C, LRRC9, LRRN2, LSM11, LTBP2, LTK, LYPD3, LYRM9, MAGEA8, MAJIN, MALT1, MAPK14, MARK1, MASP2, MCF2L, MCHR1, MED20, MED21, MEFV, MEGF6, MEIG1, MEOX2, MERTK, METTL16, MGAM, MIDN, MKI67, MMP21, MMRN1, MMRN2, MMS22L, MN1, MOBP, MOGAT1, MSH4, MSL1, MSMO1, MSRB2, MTHFR, MTTP, MUC4, MXD1, MYC, MYH1, MYH3, MYH4, MYH7B, MYO1A, MYOZ1, MYOZ2, MYOZ3, NAALADL1, NACC2, NCCRP1, NCKAP1L, NCMAP, NCOA6, NEB, NECTIN4, NEDD9, NF2, NFIB, NFIL3, NFKBIE, NKPD1, NLRP1, NLRP2B, NLRP9, NPC1L1, NPNT, NR2F2, NR4A1, NR4A2, NR4A3, NUP210L, NUP62, NUTM2A, NUTM2B, NUTM2D, NUTM2E, OCSTAMP, ODAPH, ODF4, OGT, OLFM3, OR5B2, OR7D2, OSM, OTUD1, OTULIN, P2RY11, PAEP, PALS2, PARS2, PATL2, PAX4, PCDH12, PCK1, PCSK6, PDC, PDE4C, PEG3, PER1, PGA3, PGBD5, PHACTR4, PHETA2, PHF24, PHYHD1, PIF1, PIK3CB, PIK3IP1, PIK3R3, PIM1, PIPOX, PITPNB, PIWIL2, PKD1L2, PKD1L3, PKD2L1, PKDREJ, PLA2G12B, PLEK, PLEKHA6, PLEKHD1, PLK3, PNRC1, POLD3, POLR3GL, POPDC2, POU2F1, POU2F2, POU4F2, PPARGC1B, PPP1R13L, PPP2R1B, PPP3R2, PRKACB, PRKX, PRLHR, PROK1, PRP4K, PRPF38B, PRSS41, PSRC1, PSTPIP2, PTAFR, PTGDR2, PTGER3, PTPN3, PTPRN, PYGM, PYGO1, RAB11FIP2, RAB33A, RAB44, RASD1, RASGRF2, RASGRP2, RASL11B, RBKS, RBM12, RBM14, RBM18, RBM26, RBPJL, RDH12, RDH16, RELB, RFPL1, RGS11, RGS16, RGS2, RGS22, RGS5, RHCE, RHO, RIBC2, RIIAD1, RIMKLB, RIMS3, RIN2, RIPOR3, RNF151, RNF183, RNGTT, ROCK2, RPRD2, RRM2, RRS1, S100A14, S100A7, S1PR3, SACK1D, SAG, SAMD4A, SASH3, SASS6, SAT1, SAXO2, SAXO4, SBSN, SCART1, SCD, SCG2, SCHIP1, SCN11A, SCN3B, SDR9C7, SEC14L3, SELPLG, SEMA4A, SENP8, SERPINB2, SERPINE1, SERTAD1, SERTAD4, SESN2, SEZ6, SGK2, SGO2, SHC4, SHROOM2, SKP2, SLAMF8, SLC12A1, SLC13A3, SLC16A13, SLC25A34, SLC26A4, SLC26A7, SLC2A14, SLC2A3, SLC2A9, SLC30A1, SLC35D1, SLC36A1, SLC39A5, SLC45A2, SLC50A1, SLC6A12, SLC6A13, SLC6A20, SLC6A4, SLC7A11, SLC7A4, SLC8A2, SLC9C1, SLC9C2, SLFN5, SLIT1, SMCO2, SMTNL1, SMURF2, SNAI1, SNAI2, SNX11, SNX31, SOCS7, SOST, SOSTDC1, SOWAHB, SOWAHD, SOX30, SP6, SP7, SPATA31C2, SPATA31F1, SPATA32, SPIB, SPRED1, SPZ1, SRGAP3, SRL, SRSF2, SRSF4, SRSF6, SS18, ST6GALNAC2, STARD4, STAT4, STC1, STK33, STK35, STOML1, STRC, STX19, SUDS3, SYNDIG1L, SYNE4, SYNM, TAC1, TAC3, TAGAP, TAT, TBC1D26, TBC1D4, TBL1XR1, TBX15, TCP11, TCP11L2, TECTA, TEKT2, TENT4A, TENT5C, TEX14, TF, TG, TGM4, THAP9, THNSL1, TIMM10B, TKTL2, TLCD3A, TLR4, TLR5, TLR7, TLR8, TLR9, TMC2, TMEM119, TMEM165, TMEM169, TMEM187, TMEM202, TMEM268, TMEM86A, TMEM88, TNFAIP3, TNFRSF9, TNFSF14, TNNI1, TNNT2, TOB2, TP53INP1, TPH1, TRABD2A, TRAF5, TRANK1, TRAPPC3L, TREML1, TREML2, TRIM58, TRPV3, TSGA10IP, TTC22, TTC23L, TXNIP, TXNRD1, UBL4B, UBP1, UBQLNL, UCN2, UNC13D, UNC5CL, UPB1, UPK1A, USP46, USP49, VGF, VGLL4, VPS36, VSIG8, VSTM2L, VTCN1, VWCE, WAS, WASL, WDR31, WDR43, WFIKKN2, WT1, XIRP1, XKR5, YARS2, YPEL4, ZBED6, ZBTB38, ZBTB44, ZBTB7C, ZC3H6, ZCWPW2, ZFP36, ZFP36L2, ZFR2, ZMAT1, ZMYND12, ZNF14, ZNF18, ZNF207, ZNF233, ZNF25, ZNF280B, ZNF33A, ZNF382, ZNF425, ZNF429, ZNF460, ZNF490, ZNF507, ZNF541, ZNF555, ZNF596, ZNF610, ZNF616, ZNF627, ZNF658, ZNF665, ZNF689, ZNF701, ZNF77, ZNF804A, ZNF843, ZNF862, ZNHIT6, ZSCAN30
Column: 11658_2025_747_MOESM5_ESM.xlsx-Supplementary_file_1-Supplementary_file_1_Differentially_expressed_genes_obtained_from_RNA-seq

Genes (849): A1CF, ABCG4, ABO, ACER2, ACRBP, ADAMTSL4, ADAP2, ADCY10, ADGRA3, ADGRF3, ADRA2B, AFAP1, AHSP, AJUBA, AKAP3, AKAP8, ALAS2, ALB, ALDOB, ALOX15, ALPK3, AMD1, AMDHD1, AMIGO2, AMMECR1, ANKK1, ANKRD13C, ANKRD24, ANKRD31, ANKRD34C, ANKRD35, ANKRD52, ANKRD65, AOC3, APLNR, APOBEC2, AQP7, ARC, AREG, AREL1, ARHGAP11A, ARHGAP19, ARHGAP30, ARHGEF15, ARHGEF37, ARHGEF7, ARRDC4, ARSJ, ASB5, ASPM, ASTL, ATF3, ATP1A4, ATP2B2, ATP2C2, AURKA, AVPI1, AZIN2, B3GALT4, B3GALT9, BAG2, BATF2, BBC3, BBS12, BCL9L, BCOR, BEND3, BEST2, BFSP1, BHLHE40, BHMT, BICD1, BICDL1, BLZF1, BNIP2, BNIP5, BTF3L4, BTG2, BTK, BTLA, BUB1B, C11orf96, C12orf60, C19orf38, C19orf67, C19orf81, C1QTNF6, C1S, C1orf162, C1orf210, C20orf202, C20orf204, C4A, C5, C5orf47, C9orf50, CABP4, CACNA1E, CACNA1F, CACUL1, CAGE1, CALR3, CAPN3, CARD10, CASP14, CASP2, CASS4, CATSPERG, CCDC116, CCDC154, CCDC17, CCDC180, CCDC200, CCDC38, CCN2, CCNA2, CCND1, CCNF, CCNG2, CD200R1, CD22, CD38, CD5, CD6, CDC20B, CDC25A, CDC27, CDC73, CDCA4, CDCA8, CDH1, CDH23, CDK1, CDK12, CDK13, CDKL3, CDNF, CEACAM16, CELF3, CELSR3, CENPA, CFAP141, CFAP263, CFAP43, CFAP70, CFAP97D1, CGA, CHCT1, CHD5, CHD7, CHDH, CHGB, CHIC1, CHMP1B, CHRM5, CHST3, CIITA, CILP2, CIMAP2, CITED2, CLCN1, CLCN5, CLDN19, CMTM2, CNDP1, CNR2, CNTFR, COA7, COL20A1, COX6B2, COX8C, CPLX4, CPT1C, CRB1, CREBRF, CREM, CSKMT, CSRNP1, CTDSPL2, CX3CR1, CXCL11, CXCL8, CYP1B1, CYS1, DAO, DAPK1, DCLK3, DCP2, DDAH1, DDHD1, DDIT3, DDN, DDX25, DDX4, DENND1B, DEPDC1, DICER1, DIPK1B, DLGAP1, DLL1, DLL4, DLX1, DLX2, DMGDH, DNAH10, DNAH12, DNAH6, DNAI4, DNAJB1, DNAJB9, DNHD1, DOK2, DORIP1, DQX1, DRC7, DTL, DUOX2, DUOXA1, DUSP1, DUSP10, DUSP2, DUSP5, E2F2, EGR1, EGR2, EGR3, EGR4, ELAPOR1, ELF3, ELOA, ENKUR, EPHA8, EPPK1, ERICH3, ERICH5, ERMAP, ERN1, ERVW-1, ETNK1, EVPLL, EXD1, EXO1, EXOG, EXT1, F13B, F8, FAAH, FAM117A, FAM13B, FAM153A, FAM177B, FAM194C, FAM20A, FAM76A, FAT2, FBXO15, FBXO32, FBXO48, FBXW10, FCGBP, FCGR1A, FCRL6, FERMT3, FFAR1, FFAR3, FGD2, FGL1, FIGN, FILIP1, FLNC, FLT3, FMNL1, FOS, FOSB, FOSL1, G2E3, G3BP1, GADD45A, GADD45B, GAL3ST1, GALNT15, GALNT3, GATM, GCM1, GCNA, GDA, GDF15, GDF5, GEM, GFRA1, GGT1, GIMAP8, GINS1, GJC1, GLCCI1, GNAL, GNLY, GOLGA6D, GOLGA7B, GPAT2, GPR179, GPR4, GPR50, GPR61, GPRC5D, GRIK5, GRK7, GRM2, GSDMB, GSTO2, GXYLT1, H1-3, H1-4, H2AC11, H2AC13, H2AC18, H2AC6, H2BC18, H2BC5, H2BC8, H3C10, H3C14, H3C4, H4C14, H4C15, HAL, HBP1, HCLS1, HEMGN, HEMK1, HEPACAM, HEPACAM2, HEPN1, HERPUD1, HESX1, HHATL, HJURP, HMGA2, HMGXB3, HOXA3, HOXB4, HRH4, HSD17B7, HYAL1, IDI1, IGF2BP1, IGFL4, IKZF1, IL11, IL13, IL17B, IL17F, IL21R, IL2RB, IL5, IL5RA, INHBA, INHBC, INHBE, INSIG1, INTS6, IQCN, IRAK3, IRF2BP2, IRF2BPL, IRGC, ITGA2B, ITGAM, ITPRIP, ITPRIPL1, JUN, JUNB, KANK1, KATNAL2, KCNAB3, KCNB1, KCNJ9, KCNN3, KCTD16, KCTD21, KIAA1586, KIF14, KIF18B, KIF23, KIF27, KIF3B, KIFC1, KL, KLHDC1, KLHDC10, KLHL20, KLHL23, KLHL24, KLHL32, KLHL35, KLHL42, KLHL8, KLHL9, KLLN, KLRD1, KNCN, KRABD2, KRCC1, KRT39, KRTAP2-3, L3MBTL1, LAG3, LCLAT1, LCN10, LCP1, LDB3, LDLR, LEAP2, LEFTY1, LGR5, LGSN, LHX3, LIF, LIMD1, LIX1, LMNB1, LMOD1, LPAR5, LPAR6, LPIN1, LRATD2, LRP2BP, LRRC37A3, LRRC66, LRRC8C, LRRC9, LRRN2, LSM11, LTA, LTBP2, LTK, LYPD3, LYRM9, MAGEA8, MAJIN, MALT1, MAPK14, MARK1, MASP2, MCF2L, MCHR1, MED20, MED21, MEFV, MEGF6, MEIG1, MEOX2, MERTK, METTL16, MGAM, MIDN, MKI67, MMP21, MMRN1, MMRN2, MMS22L, MN1, MOBP, MOGAT1, MSH4, MSL1, MSMO1, MSRB2, MTHFR, MTTP, MUC4, MXD1, MYC, MYH1, MYH3, MYH4, MYH7B, MYO1A, MYOZ1, MYOZ2, MYOZ3, NAALADL1, NACC2, NCCRP1, NCKAP1L, NCMAP, NCOA6, NCR3, NEB, NECTIN4, NEDD9, NF2, NFIB, NFIL3, NFKBIE, NKPD1, NLRP1, NLRP2B, NLRP9, NPC1L1, NPNT, NR2F2, NR4A1, NR4A2, NR4A3, NUP210L, NUP62, NUTM2A, NUTM2B, NUTM2D, NUTM2E, OCSTAMP, ODAPH, ODF4, OGT, OLFM3, OR5B2, OR7D2, OSM, OTUD1, OTULIN, P2RY11, PAEP, PARS2, PATL2, PAX4, PCDH12, PCK1, PCSK6, PDC, PDE4C, PEG3, PER1, PGA3, PGBD5, PHACTR4, PHETA2, PHF24, PHYHD1, PIF1, PIK3CB, PIK3IP1, PIK3R3, PIM1, PIPOX, PITPNB, PIWIL2, PKD1L2, PKD1L3, PKD2L1, PKDREJ, PLA2G12B, PLEK, PLEKHA6, PLEKHD1, PLK3, PNRC1, POLD3, POLR3GL, POPDC2, POU2F1, POU2F2, POU4F2, PPARGC1B, PPP1R10, PPP1R13L, PPP2R1B, PPP3R2, PRKACB, PRKX, PRLHR, PROK1, PRP4K, PRPF38B, PRSS41, PSRC1, PSTPIP2, PTAFR, PTGDR2, PTGER3, PTPN3, PTPRN, PYGM, PYGO1, RAB11FIP2, RAB33A, RAB44, RASD1, RASGRF2, RASGRP2, RASL11B, RBKS, RBM12, RBM14, RBM18, RBM26, RBPJL, RDH12, RDH16, RELB, RFPL1, RGS11, RGS16, RGS2, RGS22, RGS5, RHCE, RHO, RIBC2, RIIAD1, RIMKLB, RIMS3, RIN2, RIPOR3, RNF151, RNF183, RNGTT, ROCK2, RPRD2, RRM2, RRS1, S100A14, S100A7, S1PR3, SACK1D, SAG, SAMD4A, SASH3, SASS6, SAT1, SAXO2, SAXO4, SBSN, SCART1, SCD, SCG2, SCHIP1, SCN11A, SCN3B, SDR9C7, SEC14L3, SELPLG, SEMA4A, SENP8, SERPINB2, SERPINE1, SERTAD1, SERTAD4, SESN2, SEZ6, SGK2, SGO2, SHC4, SHROOM2, SKP2, SLAMF8, SLC12A1, SLC13A3, SLC16A13, SLC25A34, SLC26A4, SLC26A7, SLC2A14, SLC2A3, SLC2A9, SLC30A1, SLC35D1, SLC36A1, SLC39A5, SLC45A2, SLC50A1, SLC6A12, SLC6A13, SLC6A20, SLC6A4, SLC7A11, SLC7A4, SLC8A2, SLC9C1, SLC9C2, SLFN5, SLIT1, SMCO2, SMTNL1, SMURF2, SNAI1, SNAI2, SNX11, SNX31, SOCS7, SOST, SOSTDC1, SOWAHB, SOWAHD, SOX30, SP6, SP7, SPATA31C2, SPATA31F1, SPATA32, SPIB, SPRED1, SPZ1, SRGAP3, SRL, SRSF2, SRSF4, SRSF6, SS18, ST6GALNAC2, STARD4, STAT4, STC1, STK33, STK35, STOML1, STRC, STX19, SUDS3, SYNDIG1L, SYNE4, SYNM, TAC1, TAC3, TAGAP, TAT, TBC1D26, TBC1D4, TBL1XR1, TBX15, TCP11, TCP11L2, TECTA, TEKT2, TENT4A, TENT5C, TEX14, TF, TG, TGM4, THAP9, THNSL1, TIMM10B, TKTL2, TLCD3A, TLR4, TLR5, TLR7, TLR8, TLR9, TMC2, TMEM119, TMEM165, TMEM169, TMEM187, TMEM202, TMEM268, TMEM86A, TMEM88, TNFAIP3, TNFRSF9, TNFSF14, TNNI1, TNNT2, TOB2, TP53INP1, TPH1, TRABD2A, TRAF5, TRANK1, TRAPPC3L, TREML1, TREML2, TRIM58, TRIM69, TRPV3, TSGA10IP, TTC22, TTC23L, TXNIP, TXNRD1, UBL4B, UBP1, UBQLNL, UCN2, UNC13D, UNC5CL, UPB1, UPK1A, USP46, USP49, VGF, VGLL4, VPS36, VSIG8, VSTM2L, VTCN1, VWCE, WAS, WASL, WDR31, WDR43, WFIKKN2, WT1, XIRP1, XKR5, YARS2, YPEL4, ZBED6, ZBTB38, ZBTB44, ZBTB7C, ZC3H6, ZCWPW2, ZFP36, ZFP36L2, ZFR2, ZMAT1, ZMYND12, ZNF117, ZNF14, ZNF18, ZNF207, ZNF233, ZNF25, ZNF280B, ZNF33A, ZNF382, ZNF425, ZNF429, ZNF460, ZNF490, ZNF507, ZNF541, ZNF555, ZNF596, ZNF610, ZNF616, ZNF627, ZNF658, ZNF665, ZNF689, ZNF701, ZNF77, ZNF804A, ZNF843, ZNF862, ZNHIT6, ZSCAN30
Column: 11658_2025_747_MOESM5_ESM.xlsx-Supplementary_file_1-Unnamed_1

Paper: PMC12180162
